Source: Rummagene, which extracts columns of genes from supplementary tables. Genes are given as human symbols even where the study used another organism, and not in the table's order.

Genes (10): FTH1, CD36, HMOX1, GPX4, SIRT1, SLC40A1, FTL, SLC7A11, ACSL4, TFRC
Column: 13287_2025_4758_MOESM1_ESM.docx-0-Gene

Paper: PMC12628967
